Gene lists read by software from the paper's tables and supplementary files (Rummagene). Names were converted to human gene symbols, whatever the organism studied; row order is not kept.

Genes (10): ATP5PF, F10, F11, F12, F2, F3, F5, F7, F8, F9
Column: 41598_2025_Article_21408.nxml-Table_1-Function

Paper: PMC12569087
